Paper: PMC9206271
Source: Rummagene, which extracts columns of genes from supplementary tables. Genes are given as human symbols even where the study used another organism, and not in the table's order.

Column: 13578_2022_812_MOESM2_ESM.xlsx-GO_RPS-MyList
Caption: As SF3B**2**  Additional file 2: Lists of genes assigned to the RPS or STRESS gene ontology
Genes (93): PRKDC RPL13A RPS9 RPL10 MRPL18 ORMDL2 PKM DENR MRPS7 RPS27A ETF1 RPS24 RPL28 CDK4 PIN1 TCOF1 EIF5 RELA GTPBP1 AGO3 PA2G4 SPHK2 PPP1CA RPS12 GCN1 MRPS12 EIF3K EIF3D EIF3G POLDIP3 SARS2 MRPS18B APEH MTG1 CAPRIN1 DPH7 PTCD3 NOLC1 EIF5A TNRC6B CNOT9 EIF4B CALR RBM4 RPSA RPL23A MRPL41 PDF RPS19 EIF4G1 PDK2 RPS11 MTRFR YBX1 TUFM HAGH MRPL12 EIF2B4 EEF1D RPL27 VARS2 NUCLEOLIN MRPL49 RPL36 DHPS EIF1 TARBP2 FXR2 UPF3A EIF4A1 COA3 CASC3 RPL3 NGDN NPM1 PGAM1 RPS6KB2 LSM14B SP1 KHDRBS1 TARDBP ILF3 CIRBP TRNAU1AP UNK NANOS1 AARS1 DNAJC3 CNOT3 DHFR RPLP0 RPLP2 GAPDH

Column: 13578_2022_812_MOESM2_ESM.xlsx-GO_RPS-Gene_Symbol
Caption: As SF3B**2**  Additional file 2: Lists of genes assigned to the RPS or STRESS gene ontology
Genes (93): PDK2 RPL10 COA3 RPL23A EIF2B4 TCOF1 PA2G4 MRPS12 POLDIP3 MRPL49 ORMDL2 FXR2 GAPDH TUFM CASC3 PPP1CA RPS11 LSM14B HAGH PIN1 PRKDC RPS19 MRPL18 MRPS18B TARBP2 TNRC6B PKM RPS27A DNAJC3 CDK4 TARDBP EIF4B DHFR RPS24 MTRFR YBX1 DPH7 SPHK2 KHDRBS1 PDF EIF3K NGDN EIF1 CNOT3 RPLP2 MRPL12 RPL3 RPS6KB2 NOLC1 EIF5A RPL13A PGAM1 NUCLEOLIN RPL28 EIF5 CIRBP RPL36 MRPL41 CAPRIN1 TRNAU1AP NPM1 EIF4A1 PTCD3 VARS2 NANOS1 RPS12 RPS9 MRPS7 DENR UNK GCN1 UPF3A SARS2 EIF3G LTAP1 EEF1D RPLP0 DHPS RBM4 ILF3 EIF4G1 MTG1 SP1 APEH EIF3D ETF1 AGO3 GTPBP1 CALR RELA AARS1 RPL27 CNOT9

Column: 13578_2022_812_MOESM2_ESM.xlsx-GO_STRESS-MyList; 13578_2022_812_MOESM2_ESM.xlsx-GO_STRESS-Gene_Symbol
Caption: As SF3B**2**  Additional file 2: Lists of genes assigned to the RPS or STRESS gene ontology
Genes (113): HSPA1B GTF2H3 STUB1 MINK1 TOP2A HSPA1L GGN ERCC1 PSMD3 CIB1 GTF2H4 SFR1 PIAS4 CDKN2D RBX1 CBX8 MAP2K7 NABP2 POLD1 LIG1 AAAS TUBB3 AKT1S1 TFPT PSMC5 MCM7 TUBA1B PNKP MSH5 SMC1A SMG1 CHAF1A TUBB4B XPO1 POLG POLA1 ATP6V0B H2AC25 MMS19 POLE TXN2 WRAP53 INO80E P4HB POLD2 POLR2H MRNIP DNAJC7 PAGR1 SEH1L ENDOG ST13 TUBA1C H2AX CLCF1 COX20 COPS7A TRIP13 TINF2 EXOSC6 SOD2 PSME3 STIP1 MUS81 RBBP4 CASTOR1 ACD KMT5C EHMT1 HMCES SIRT7 TONSL MEN1 H3-3B VCP NTHL1 RPA1 ANAPC15 FZR1 ALKBH5 SWI5 USP1 CDC45 HSPD1 PAXX HSPA1A CSNK2B PRDX5 NUDT16L1 RUVBL2 PSMB3 MCM4 DDIT3 DCAF1 COX18 RECQL4 GSTP1 KLHDC3 RAD54L KIF22 PARP3 NUP85 PSMD11 CRTC2 KAT5 XRCC6 ZCWPW1 CARM1 PSMD9 PTGES3 BABAM1 ANAPC11 CENPX
